Paper: PMC10216296
Gene lists read by software from the paper's tables and supplementary files (Rummagene). Names were converted to human gene symbols, whatever the organism studied; row order is not kept.

Column: cancers-15-02689.pdf-4-Unnamed_0
Genes (19): AKT1 ARID1A ATR BRCA1 CBFB CDH1 GATA3 KMT2C KMT2D MAP3K1 NCOR2 NOTCH1 PDE4DIP PIK3CA PTEN RB1 ROS1 TBX3 TP53

Column: cancers-15-02689.pdf-5-Unnamed_1; cancers-15-02689.pdf-6-Unnamed_1; cancers-15-02689.pdf-10-Unnamed_1
Genes (7): CCND1 ERBB2 MCL1 MYC NSD3 NTRK1 POU5F1B
